Paper: PMC9929101
Gene lists read by software from the paper's tables and supplementary files (Rummagene). Names were converted to human gene symbols, whatever the organism studied; row order is not kept.

Column: 41392_2022_1267_MOESM2_ESM.xlsx-Sheet2-A1BG
Caption: revealed that the ethanol extract of A. eriopoda demonstrated cytotoxicity against HepG2, Huh7 and SK-Hep-**1**  SIGTRANS-07111R-Supplementary Material -Tables S13-S15
Genes (829): AADAC, AADAT, AASS, ABAT, ABCA6, ABCA8, ABCB11, ABCB4, ABCC2, ABCG2, ABCG5, ABHD14A, ABHD2, ABHD6, ABI3BP, ABLIM3, ACAA1, ACAA2, ACACB, ACADL, ACADS, ACADSB, ACAT1, ACKR5, ACMSD, ACOT12, ACOX1, ACOX2, ACSL1, ACSL5, ACSM2A, ACSM2B, ACSM3, ACSM5, ADAMTS1, ADAMTS13, ADAMTS2, ADAMTSL3, ADGRA3, ADGRG6, ADGRG7, ADH1A, ADH1B, ADH1C, ADH4, ADH6, ADIRF, ADK, ADORA3, ADRA1A, ADRB2, AFM, AGL, AGTR1, AGXT, AGXT2, AHSG, AKR1C1, AKR1C4, AKR1D1, AKR7A3, ALAS1, ALB, ALDH1B1, ALDH1L1, ALDH2, ALDH6A1, ALDH8A1, ALDOB, ALPL, AMDHD1, ANG, ANGPTL1, ANGPTL3, ANGPTL6, ANK3, ANKRD55, ANO1, ANTXR2, ANXA10, AOX1, APCS, APOA1, APOA5, APOC3, APOC4, APOF, APOL1, AQP3, AQP9, AR, ARG1, ARHGEF26, ARLN, ARRDC4, ART4, ASGR1, ASL, ASPA, ASPDH, ASPG, ASPN, ASS1, ATF3, ATF5, ATOH8, ATP11C, AVPR1A, AXL, AZGP1, B4GALT1, BAAT, BASP1, BBOX1, BCHE, BCKDHB, BCO2, BDH1, BDH2, BGN, BHLHE40, BHMT, BHMT2, BLOC1S1, BST2, C11orf96, C1QA, C1QB, C1QC, C1QTNF1, C1R, C1RL, C1S, C1orf162, C2, C4B, C4BPA, C6, C7, C8A, C8B, C9, C9orf72, CA2, CA5A, CALHM6, CAT, CBR4, CBS, CCBE1, CCDC198, CCDC3, CCDC71L, CCL15, CCL16, CCL19, CCL2, CCL21, CCL3L3, CCL4, CCL5, CCN1, CCND1, CCR1, CD14, CD163, CD1D, CD4, CD5L, CD69, CDA, CDC14B, CDC37L1, CDH19, CDHR2, CDHR5, CDO1, CEBPD, CES2, CETP, CFB, CFH, CFHR2, CFHR3, CFHR4, CFHR5, CFI, CFL2, CFP, CFTR, CHI3L1, CHRD, CHST4, CIDEB, CISH, CITED2, CLEC1B, CLEC4G, CLEC4M, CLRN3, CLTRN, CLU, CLYBL, CMBL, CMTM6, CNDP1, CNTN3, COBLL1, COLEC10, COLEC11, COMT, COTL1, CP, CPB2, CPEB3, CPED1, CPN1, CPN2, CPS1, CPT2, CR1, CRHBP, CRISPLD2, CRP, CRYL1, CSAD, CSF1R, CSRNP1, CTBS, CTH, CTNNA3, CTSO, CUX2, CXCL12, CXCL14, CXCL2, CXCL9, CYB5A, CYB5D2, CYP1A1, CYP1A2, CYP26A1, CYP2A6, CYP2A7, CYP2B6, CYP2C18, CYP2C19, CYP2C8, CYP2C9, CYP2E1, CYP2J2, CYP39A1, CYP3A4, CYP3A43, CYP3A5, CYP3A7, CYP4A11, CYP4A22, CYP4F11, CYP4F12, CYP4F2, CYP4F3, CYP4V2, CYP8B1, CYTIP, DAO, DBH, DCN, DCXR, DEFB1, DEPDC7, DHODH, DHRS1, DIO1, DIRAS3, DMGDH, DNAJC12, DNAJC25, DNALI1, DNASE1L3, DPT, DPYS, DSE, DUSP1, DUSP16, DUSP5, DUSP6, ECHDC2, ECHS1, ECM1, ECM2, EDNRB, EGR1, EHD3, EHHADH, EMILIN1, ENO3, ENPEP, ENTPD5, EPB41L4B, EPB41L5, EPHA2, EPHA3, EPHX2, ERLIN1, ERRFI1, ESR1, ETFDH, ETNPPL, ETS2, EVA1A, EVI2B, EXOSC7, EXPH5, F11, F12, F13B, F8, F9, FABP1, FAH, FAHD2A, FAM110C, FAM13A, FAM149A, FAS, FAXDC2, FBP1, FCGR2B, FCGR2C, FCGR3B, FCN2, FCN3, FERMT2, FETUB, FEZ1, FGA, FGB, FGFR2, FGG, FGL1, FGL2, FMO2, FMO3, FNDC4, FNDC5, FOS, FOSB, FOXO1, FOXP2, FPR1, FREM2, FRMD4B, FTCD, FUOM, FXYD1, FYB1, FYB2, FYN, G0S2, G6PC1, GABARAPL1, GABRB3, GADD45A, GADD45B, GADD45G, GAS1, GATM, GBA3, GBP1, GCDH, GCGR, GCH1, GCKR, GDA, GEM, GGT5, GHR, GJB2, GK, GLRX, GLS2, GLUD1, GLUD2, GLYAT, GNA14, GNE, GNMT, GOT1, GOT2, GPAT3, GPD1, GPHN, GPLD1, GPM6A, GPR146, GPT2, GRAMD1C, GREM2, GRHPR, GSPT2, GSTA1, GSTZ1, GYS2, GZMK, HAAO, HABP2, HADH, HAL, HAMP, HAO1, HAO2, HBA2, HBB, HCLS1, HEPN1, HGD, HGF, HGFAC, HHIP, HIBADH, HLF, HMGCL, HMGCS2, HMOX1, HOGA1, HP, HPD, HPGD, HPR, HPX, HRG, HS3ST3B1, HSD11B1, HSD17B2, HSD17B6, HYAL1, ID1, ID2, ID4, IDNK, IDO2, IFITM1, IFITM2, IGF1, IGFALS, IGFBP1, IGFBP3, IGFBP4, IL10RA, IL13RA1, IL13RA2, IL18R1, IL1RAP, IL1RN, IL33, IL33R, IL6ST, IL7R, INMT, INS, INSIG1, IRF8, ITGA9, ITIH1, ITIH4, IYD, JCHAIN, JUNB, KAZN, KBTBD11, KCND3, KCNN2, KDM8, KLF4, KLKB1, KLRB1, KLRC4, KMO, KNG1, KYNU, LAP3, LARP1B, LBP, LCAT, LDHD, LDLR, LEAP2, LECT2, LEPROT, LGSN, LIFR, LILRB2, LILRB5, LIPC, LONRF1, LPA, LRG1, LST1, LUM, LURAP1L, LY6E, LY75, LYVE1, MAGI2, MAN1C1, MAP2K1, MARCO, MASP1, MASP2, MAT1A, MBL2, MBNL2, MCC, MCL1, MFAP3L, MFAP4, MFSD2A, MGST1, MLIP, MLYCD, MMAA, MME, MMUT, MOGAT1, MOGAT2, MPC1, MPDZ, MPEG1, MRC1, MRO, MS4A4A, MS4A6A, MS4A7, MSRA, MST1, MT1E, MT1F, MT1G, MT1H, MT1HL1, MT1M, MT1X, MT2A, MTHFD1, MTTP, MXRA5, MYC, MYO10, MYO1F, N4BP2L1, NAAA, NADK2, NAMPT, NAT1, NAT2, NCOR1, NDRG2, NFIL3, NGFR, NNMT, NOAZFP, NPC1L1, NPHP3, NPY1R, NR1I2, NR1I3, NR4A2, NRG1, NTN4, NUDT6, OAT, OGDHL, OIT3, OLFML3, ORM1, ORM2, OTC, P2RY13, PALM2AKAP2, PALM3, PAMR1, PANK1, PAPSS2, PBLD, PBX1, PCK1, PCK2, PCOLCE, PDE2A, PDE7B, PDGFRA, PDK4, PDLIM5, PECR, PEMT, PFKFB1, PGLYRP2, PGM1, PGRMC1, PHLDA1, PHYHD1, PIGR, PIK3C2G, PIPOX, PLA2G2A, PLAAT3, PLAC8, PLG, PLGLB1, PLGLB2, PLIN1, PLIN2, PLPP3, PLSCR4, PON1, PON3, PPARGC1A, PPID, PPP1R3B, PPP2R2A, PRAP1, PRG4, PRKAR2B, PRODH2, PROS1, PROZ, PSAT1, PTGIS, PTGR1, PTGS2, PTH1R, PTPRB, PTPRC, PTPRD, PXMP2, PZP, QDPR, QKI, RAB17, RAB26, RAMP3, RBMS3, RBP1, RBP5, RCAN1, RCL1, RDH16, REEP6, RELN, RETREG1, RGN, RHEB, RHOB, RIDA, RIPOR3, RMDN2, RNASE4, RND3, RNF125, RORA, RPS27, RSPO3, RTP3, RUNDC3B, S100A12, S100A8, SAA2, SALL1, SAMD5, SAMSN1, SARDH, SCP2, SDS, SEC14L2, SEC24B, SERPINA1, SERPINA10, SERPINA3, SERPINA4, SERPINA7, SERPINB9, SERPINC1, SERPINE1, SERPINF2, SERPING1, SFRP1, SHBG, SIAE, SIGIRR, SIGLEC1, SKAP1, SLC10A1, SLC13A5, SLC16A2, SLC16A4, SLC17A1, SLC17A2, SLC17A3, SLC1A1, SLC1A2, SLC20A1, SLC22A1, SLC22A7, SLC23A2, SLC25A15, SLC25A18, SLC25A20, SLC25A37, SLC25A47, SLC27A2, SLC27A5, SLC28A1, SLC2A2, SLC31A1, SLC35D1, SLC38A2, SLC38A4, SLC39A14, SLC39A5, SLC41A2, SLC46A3, SLC4A4, SLC51A, SLC6A12, SLC7A2, SLC9B2, SLCO1B1, SLCO1B3, SLCO2B1, SLX1B, SMAD6, SMARCA2, SMIM14, SMIM24, SOCS2, SOCS3, SORD, SORL1, SPATA18, SPATA6L, SPIDR, SPP2, SPRY2, SPRYD4, SRD5A1, SRD5A2, SRGN, SRPX, ST3GAL6, ST6GAL1, ST6GAL2, STAB1, STAB2, STARD5, STEAP3, STEAP4, SUCLG2, SULF2, SULT1A1, SULT1A2, SULT1E1, SULT2A1, SYBU, SYNE1, SYNPO2, SYTL5, TACSTD2, TARP, TAT, TBX15, TBXA2R, TCIM, TDO2, TEK, TENM1, TFPI2, TFR2, THBD, THBS1, THRSP, TIAM1, TIMD4, TJP2, TKFC, TLCD4, TLR3, TM6SF2, TMEM100, TMEM131L, TMEM45A, TMEM47, TMPRSS2, TMT1B, TNXB, TPPP2, TRIB1, TRIM22, TRPM8, TSKU, TSLP, TTC36, TTR, TUBE1, UGP2, UGT1A1, UGT1A3, UGT2B15, UGT2B28, UGT3A1, UPB1, VIPR1, VMO1, VNN1, VSIG4, WDR72, WFDC1, WWC1, XDH, XPNPEP2, YPEL2, ZC3H13, ZEB2, ZFAND5, ZFP1, ZFP36, ZFPM2, ZG16, ZGPAT
